Gene lists read by software from the paper's tables and supplementary files (Rummagene). Names were converted to human gene symbols, whatever the organism studied; row order is not kept.

Genes (5): BIRC5 DNASE2 YY2 DNASE1 BUB1B
Column: ADVS-12-2409769-s001.pdf-1-Gene

Paper: PMC11948012
